Gene lists read by software from the paper's tables and supplementary files (Rummagene). Names were converted to human gene symbols, whatever the organism studied; row order is not kept.

Genes (1478): A2M, ABCA1, ABCA13, ABCA6, ABHD5, ABL2, ABRACL, ABTB1, ACADVL, ACKR4, ACP5, ACSL1, ACTA1, ACTB, ACTG1, ACTN1, ACTR2, ACTR3, ADA2, ADAM17, ADAM9, ADAMTS1, ADAP2, ADD3, ADGRG3, ADM, ADSS2, AFF4, AGTRAP, AHNAK, AHNAK2, AHR, AHSP, AICDA, AIF1, AKAP13, AKR1A1, ALAS2, ALCAM, ALDH2, ALG13, ALOX5AP, AMD1, ANKH, ANKRD12, ANKRD28, ANP32A, ANP32B, ANP32E, ANPEP, ANXA1, ANXA11, ANXA2, ANXA3, ANXA5, ANXA6, AOAH, AP1B1, AP1S2, AP2A2, AP2S1, APEX1, APLP2, APMAP, APOBEC3A, APOC1, APOD, APOE, APRT, AQP9, AREG, ARF6, ARFGAP3, ARG1, ARGLU1, ARHGAP18, ARHGAP5, ARHGAP6, ARL4A, ARL4C, ARL5B, ARL6IP1, ARL8B, ARLN, ARPC1B, ARPC2, ARPC3, ARPC5, ARRDC3, ASAH1, ASGR1, ASPH, ATF3, ATF4, ATG2A, ATOX1, ATP13A3, ATP1A1, ATP1B1, ATP1B3, ATP2A2, ATP2A3, ATP2B1, ATP5F1B, ATP5F1D, ATP5F1E, ATP5IF1, ATP5MC2, ATP5MC3, ATP5ME, ATP5MF, ATP5MG, ATP5PB, ATP6V1B2, ATP6V1F, ATP8B4, AZU1, B2M, B3GNT5, B4GALT1, BACH1, BAG3, BASP1, BCAP31, BCAT1, BCL2A1, BCLAF1, BHLHE40, BID, BIN2, BIRC3, BLOC1S1, BLVRB, BMP2K, BNIP3L, BOD1L1, BPI, BRD2, BRI3, BSG, BST2, BTF3, BTG1, BTG2, BZW1, C11orf96, C12orf57, C1QA, C1QB, C1QBP, C1QC, C1orf162, C1orf54, C3AR1, C5AR1, C9orf72, CA1, CA3, CACYBP, CALD1, CALHM6, CALM1, CALM2, CALM3, CALR, CAMP, CANX, CAP1, CAPG, CAPN2, CAPNS1, CARD16, CASP1, CASP4, CAST, CAT, CAV1, CAVIN1, CCDC88A, CCL2, CCL20, CCL21, CCL3, CCL3L1, CCL4, CCL4L2, CCL8, CCND3, CCNH, CCNL1, CCPG1, CCR1, CCRL2, CD14, CD163, CD1C, CD209, CD24, CD300E, CD302, CD33, CD36, CD37, CD4, CD44, CD46, CD48, CD52, CD53, CD55, CD59, CD63, CD68, CD74, CD81, CD82, CD83, CD84, CD86, CD9, CD93, CD99, CDA, CDC34, CDC42EP3, CDC42SE1, CDK6, CDKN1A, CDV3, CEACAM1, CEACAM6, CEACAM8, CEBPB, CEBPD, CELF2, CFD, CFLAR, CFP, CHCHD10, CHD1, CHI3L1, CHMP1B, CHMP2A, CHORDC1, CIITA, CIRBP, CITED2, CKAP4, CKLF, CKM, CKS2, CLDN5, CLEC10A, CLEC11A, CLEC12A, CLEC2B, CLEC4E, CLEC7A, CLIC1, CLK1, CLN8, CLTA, CLTC, CMTM2, CNPY3, CNRIP1, COLEC12, COMMD6, COMT, COPS9, CORO1A, COTL1, COX4I1, COX5A, COX6C, COX7A2L, COX7C, COX8A, COXFA4, COXFA4L3, CPD, CPEB4, CPM, CPNE3, CPPED1, CPVL, CR1, CREB5, CREG1, CREM, CRIP1, CRISP3, CRTAP, CRYAB, CRYL1, CSDE1, CSF1R, CSF2RA, CSF2RB, CSF3, CSF3R, CSNK1A1, CSRNP1, CST3, CST7, CSTA, CSTB, CTNNB1, CTSA, CTSB, CTSC, CTSD, CTSG, CTSH, CTSL, CTSS, CTSV, CTSZ, CXCL1, CXCL11, CXCL12, CXCL16, CXCL2, CXCL3, CXCL8, CXCR2, CXCR4, CYB5D1, CYBA, CYBB, CYCS, CYFIP1, CYP1B1, CYP4F3, CYRIA, CYRIB, CYSTM1, CYTIP, DAB2, DBI, DCN, DDAH2, DDIT4, DDOST, DDT, DDX18, DDX21, DDX24, DDX3X, DDX5, DDX51, DDX52, DDX53, DEFA3, DEFA4, DEK, DES, DHRS7, DIPK2A, DMXL2, DNAAF9, DNAJA1, DNAJA4, DNAJB1, DNAJB11, DNAJB12, DNAJB6, DNTTIP2, DOCK8, DOK2, DPP7, DPYD, DPYSL2, DRAP1, DSE, DSTN, DUSP1, DUSP11, DUSP12, DUSP2, DUSP21, DUSP22, DUSP5, DUSP6, DUT, DYNC1H1, DYNLL1, DYNLT1, EAF1, EDEM3, EEF1A1, EEF1B2, EEF1D, EEF2, EFHD2, EGFL7, EGR1, EGR2, EGR3, EHD1, EIF1, EIF1AX, EIF1B, EIF3A, EIF3E, EIF3F, EIF3G, EIF3H, EIF3K, EIF3L, EIF3M, EIF4A1, EIF4A2, EIF4A3, EIF4B, EIF4E, EIF4E2, EIF4G2, EIF5, EIF5A, ELANE, ELF1, ELL2, ELOB, EMB, EMILIN2, EMP1, EMP3, ENO1, EPB41L3, EPS15, EPS8, ERC2, EREG, ERN1, ERP29, ETF1, ETS2, ETV3, EVI2A, EVI2B, EZR, F13A1, F3, FABP4, FABP5, FAM107B, FAM133B, FAM13A, FAM177A1, FAU, FBL, FBXO9, FCER1A, FCER1G, FCGR1A, FCGR2A, FCGR2B, FCGR3A, FCGR3B, FCGRT, FCHO2, FCN1, FGD2, FGD4, FGFR1, FGL2, FGR, FILIP1L, FKBP1A, FKBP5, FLNA, FNDC3B, FNIP2, FOLR2, FOS, FOSB, FOSL2, FOXO3, FOXP1, FPR1, FPR2, FPR3, FRAT2, FRMD4B, FTH1, FTL, FUS, FUT4, FXYD5, FXYD6, G0S2, GAA, GABARAP, GABARAPL1, GADD45B, GAPDH, GAS6, GAS7, GATM, GBP1, GBP2, GCA, GCH1, GDI2, GFRA2, GIMAP1, GIMAP4, GIMAP7, GK, GLA, GLIPR1, GLS, GLUD1, GLUL, GMFG, GNA13, GNA15, GNAI3, GNAS, GNG11, GNG2, GOLGA4, GOLGB1, GOLIM4, GPAT3, GPCPD1, GPI, GPNMB, GPR132, GPR183, GPR34, GPR65, GPSM3, GPX4, GRB2, GRN, GSN, GSTK1, GSTO1, GSTP1, GUK1, GYG1, GYPA, GYPC, H1-10, H2AC6, H2AJ, H2AZ1, H2AZ2, H3-3A, H3-3B, H4C3, HADHA, HAVCR2, HBA1, HBA2, HBB, HBD, HBEGF, HBM, HCK, HCLS1, HCST, HDGF, HERPUD1, HEXB, HEXIM1, HIF1A, HIGD2A, HINT1, HLA-A, HLA-B, HLA-C, HLA-DMA, HLA-DMB, HLA-DOA, HLA-DPA1, HLA-DPB1, HLA-DQA1, HLA-DQA2, HLA-DQB1, HLA-DRA, HLA-DRB1, HLA-E, HLA-F, HMBS, HMGA1, HMGB1, HMGB2, HMGN1, HMGN2, HMOX1, HNMT, HNRNPA1, HNRNPA2B1, HNRNPDL, HNRNPH1, HNRNPH3, HNRNPM, HNRNPU, HP, HP1BP3, HPGDS, HRH1, HSP90AA1, HSP90AB1, HSP90B1, HSPA1A, HSPA1B, HSPA5, HSPA6, HSPA8, HSPB1, HSPD1, HSPE1, HSPH1, ICAM1, ICAM3, ID1, ID2, ID3, IDS, IER2, IER3, IER5, IFI27, IFI27L2, IFI30, IFI6, IFITM2, IFITM3, IFNGR2, IFRD1, IFT25, IGF1, IGF2R, IGFBP7, IGSF6, IKZF1, IL10RA, IL13RA1, IL17RA, IL1A, IL1B, IL1R2, IL1RN, IL6, IL6R, IL6ST, INSIG1, INTS6, IQGAP1, IQGAP2, IRF1, IRF2BP2, IRF7, IRF8, IRS2, ISG20, ITGA2B, ITGA5, ITGAM, ITGAX, ITGB1, ITGB2, ITM2B, ITPR2, ITSN1, IVNS1ABP, JAK1, JAML, JARID2, JCHAIN, JMJD1C, JOSD1, JPT1, JUN, JUNB, JUND, KCNA5, KCTD12, KDM6B, KIF1B, KLF1, KLF10, KLF2, KLF4, KLF6, KLF9, KMT2E, KPNA4, KYNU, LAMP1, LAMTOR1, LAMTOR2, LAMTOR4, LAP3, LAPTM4A, LAPTM5, LBR, LCN2, LCP1, LCP2, LDHA, LDHB, LDLR, LDLRAD4, LENG8, LGALS1, LGALS12, LGALS13, LGALS2, LGALS3, LGALS9, LGMN, LHFPL2, LILRA5, LILRB1, LILRB2, LILRB3, LILRB5, LIMD2, LIMS1, LIPA, LITAF, LMNA, LMO2, LPAR6, LPCAT1, LPP, LPXN, LRP1, LRP10, LRP11, LRRC25, LRRC75A, LRRFIP1, LRRK2, LSM5, LSM7, LSP1, LST1, LTA4H, LTB, LTC4S, LTF, LY6E, LY86, LYN, LYVE1, LYZ, M6PR, MACROH2A1, MAF, MAFB, MAFF, MAFG, MALT1, MAMDC2, MAN1A1, MAP1LC3B, MAP2K1, MAP2K3, MAP3K2, MAP3K8, MAP4K4, MAPK6, MARCKS, MARCKSL1, MAT2A, MB, MBOAT7, MCEMP1, MCL1, MCOLN1, ME1, ME2, MEF2C, MEGF9, MERTK, METRNL, METTL9, MFSD1, MFSD11, MGAM, MGAT1, MGLL, MGP, MGST1, MGST3, MICOS10, MIDN, MIF, MKI67, MME, MMP19, MMP25, MMP8, MMP9, MNDA, MOB1A, MPDU1, MPEG1, MPO, MPP1, MRC1, MRPL18, MRPL20, MRPL33, MRPL51, MRPL52, MS4A3, MS4A4A, MS4A6A, MS4A7, MSL1, MSR1, MSRB1, MT-ATP6, MT-CO1, MT-CO2, MT-CO3, MT-CYB, MT-ND1, MT-ND2, MT-ND3, MT-ND4, MT-ND4L, MT-ND5, MT1X, MT2A, MTDH, MTSS1, MX2, MXD1, MYADM, MYB, MYDGF, MYH9, MYL12A, MYL12B, MYL2, MYL6, MYLIP, MYO1F, MYO1G, MYO5A, MZT2B, NABP1, NACA, NACA2, NAF1, NAGK, NAIP, NAMPT, NAP1L1, NASP, NCF1, NCF2, NCKAP1L, NDEL1, NDUFA13, NDUFB11, NDUFB2, NDUFB9, NDUFS6, NDUFV2, NENF, NEU1, NFAT5, NFE2L2, NFIC, NFIL3, NFKB1, NFKB2, NFKBIA, NFKBID, NFKBIZ, NHERF2, NIBAN1, NICOL1, NINJ1, NKG7, NLRP3, NOP10, NOP53, NPC2, NPL, NPM1, NR3C1, NR4A1, NR4A2, NR4A3, NRBF2, NRIP1, NRP1, NRP2, NSA2, NSUN5, NUCB2, NUCKS1, NUCLEOLIN, NUFIP2, NUP214, ODC1, OLFM4, OLR1, ORM1, OSM, OTUD1, OXSR1, P2RY14, P4HB, PA2G4, PABPC1, PABPC4, PADI4, PAG1, PAPSS2, PARVG, PCF11, PCLAF, PCNA, PDCD6IP, PDE4A, PDE4B, PDGFC, PDIA3, PDIA6, PDK4, PEA15, PEAK1, PECAM1, PELI1, PEPD, PER1, PFDN5, PFKFB3, PFN1, PGD, PGLS, PGLYRP1, PHACTR1, PHF20L1, PHLDA1, PHLDA2, PIGQ, PILRA, PIM3, PKM, PLA2G7, PLAC8, PLAUR, PLBD1, PLD3, PLEK, PLEK2, PLEKHO1, PLIN2, PLK3, PLSCR1, PLTP, PLXNB2, PLXNC1, PLXND1, PMAIP1, PMP22, PNN, PNP, PNPLA8, PNRC1, POLR1F, POLR2A, POMP, POU2F2, PPA1, PPIA, PPIB, PPIF, PPP1CB, PPP1R10, PPP1R14B, PPP1R15A, PPP1R15B, PPP2R5A, PPT1, PRDX1, PRDX2, PRELID1, PREX1, PRKAG2, PRKDC, PRNP, PROK2, PRSS57, PRTN3, PRXL2C, PSAP, PSMB7, PSMB8, PSMB9, PSME1, PSME2, PTBP1, PTEN, PTGER2, PTGS2, PTMA, PTMS, PTP4A1, PTP4A2, PTPN1, PTPN13, PTPRC, PTPRE, PURB, PYCARD, PYGL, QKI, QPCT, R3HDM4, RAB11FIP1, RAB13, RAB20, RAB27A, RAB31, RAB32, RAB7A, RAC2, RACK1, RAD23A, RALA, RAN, RANBP2, RAP1B, RAP2B, RAPH1, RASGEF1B, RASSF2, RASSF4, RBBP4, RBBP6, RBM3, RBM39, RBM47, RBM8A, RBMX, RBP7, RBPJ, REL, RESF1, RETN, RFLNB, RGCC, RGL1, RGL4, RGS1, RGS10, RGS11, RGS12, RGS18, RGS2, RGS21, RGS22, RHAG, RHOB, RHOQ, RILPL2, RIPK2, RIPOR2, RNASE1, RNASE2, RNASE3, RNASE6, RNASEH2C, RNASET2, RNF13, RNF130, RNF144B, RNF149, RNF19B, RNF213, RNH1, ROMO1, RPL10, RPL10A, RPL11, RPL12, RPL13, RPL13A, RPL14, RPL15, RPL17, RPL18, RPL18A, RPL19, RPL21, RPL22, RPL22L1, RPL23, RPL23A, RPL24, RPL26, RPL27, RPL27A, RPL28, RPL29, RPL3, RPL30, RPL31, RPL32, RPL34, RPL35, RPL35A, RPL36, RPL36A, RPL36AL, RPL37, RPL37A, RPL38, RPL39, RPL4, RPL41, RPL5, RPL6, RPL7, RPL7A, RPL8, RPL9, RPLP0, RPLP1, RPLP2, RPN1, RPN2, RPS10, RPS11, RPS12, RPS13, RPS14, RPS15, RPS15A, RPS16, RPS17, RPS18, RPS19, RPS2, RPS20, RPS21, RPS23, RPS24, RPS25, RPS26, RPS27, RPS27A, RPS27L, RPS28, RPS29, RPS3, RPS3A, RPS4X, RPS4Y1, RPS5, RPS6, RPS7, RPS8, RPS9, RPSA, RSRC2, RSRP1, RTN3, RTN4, RUBCNL, RUNX1, RYBP, S100A10, S100A11, S100A12, S100A4, S100A6, S100A8, S100A9, S100P, S1PR1, SAMHD1, SAMSN1, SAP18, SAT1, SCAF11, SCARB2, SCML1, SCN9A, SCPEP1, SDC2, SDCBP, SDCBP2, SEC11A, SEC14L1, SEC61B, SEC61G, SELENOH, SELENOK, SELENOP, SELL, SEMA4A, SERBP1, SERF2, SERINC3, SERP1, SERPINA1, SERPINA11, SERPINA12, SERPINB1, SERPINB10, SERPINB2, SERPINB8, SERPINB9, SERPING1, SERTAD1, SESN1, SET, SFPQ, SGK1, SGMS1, SH2B3, SH3BGRL, SH3BGRL2, SH3BGRL3, SH3BP5, SHANK3, SHTN1, SIGLEC1, SKIL, SLA, SLC11A1, SLC25A3, SLC25A37, SLC25A44, SLC25A5, SLC25A51, SLC25A52, SLC25A53, SLC25A6, SLC2A3, SLC2A6, SLC38A2, SLC3A2, SLC40A1, SLC43A2, SLC4A1, SLC4A7, SLC7A5, SLC7A7, SLC7A8, SLC8A1, SLC9A9, SLCO2B1, SLPI, SMAP2, SMC4, SMCHD1, SMCO4, SMDT1, SNN, SNRPD2, SNRPE, SNX2, SNX29, SNX3, SNX6, SNX9, SOCS3, SOD2, SON, SORL1, SP110, SPAG9, SPARCL1, SPATS2L, SPI1, SPINT2, SPN, SPP1, SPRED1, SPTBN1, SQSTM1, SRA1, SRGAP1, SRGAP2B, SRGAP2C, SRGN, SRRM2, SRSF2, SRSF3, SRSF5, SRSF6, SRSF7, SSPN, SSR3, SSR4, STAB1, STAT3, STIP1, STK17B, STMN1, STOM, STX11, STX4, STXBP2, SUB1, SUCNR1, SVIP, SYAP1, SYNE1, SYNE2, TACC1, TAGLN2, TALDO1, TAMALIN, TBC1D9, TCAP, TCF4, TCIRG1, TCN1, TCP1, TENT5A, TET2, TFR2, TFRC, TGFBI, TGIF1, THAP2, THBD, THBS1, THEMIS2, TIMP1, TIMP2, TIMP3, TIPARP, TKT, TLE3, TLE5, TLNRD1, TLR2, TM4SF1, TM7SF3, TMA7, TMBIM6, TMCC3, TMED9, TMEM123, TMEM154, TMEM167A, TMEM176A, TMEM176B, TMEM258, TMPO, TMSB10, TMSB4X, TMT1A, TNF, TNFAIP2, TNFAIP3, TNFAIP6, TNFAIP8, TNFRSF1A, TNFRSF1B, TNFSF10, TNFSF13B, TNNC1, TNNC2, TNNT1, TNS1, TOB2, TOP1, TOP2A, TPM1, TPM2, TPM4, TPP1, TPT1, TRA2B, TREM1, TREM2, TRIB1, TRPS1, TSC22D2, TSC22D3, TSPAN4, TSPO, TTN, TTYH3, TUBA1A, TUBA1B, TUBA1C, TUBA4A, TUBB, TUBB1, TUBB4B, TUBB6, TXN, TXNIP, TYMP, TYMS, TYROBP, UBA52, UBB, UBC, UBE2B, UBE2D1, UBE2D3, UBE2K, UBE2S, UBL5, UBXN1, UCP2, UGCG, UGP2, UNC93B1, UPP1, UQCR10, UQCRB, UQCRH, UQCRQ, USP10, USP12, USP15, USP36, UXT, VAMP5, VAMP8, VAPA, VASP, VCAN, VDAC1, VEGFA, VIM, VMP1, VNN2, VPS13C, VPS37B, VSIG4, VSIR, VWF, WARS1, WASF2, WDR45B, WIPF1, WLS, WSB1, WTAP, WWP1, XBP1, YBX1, YBX3, YME1L1, YPEL3, YPEL5, YWHAB, YWHAE, YWHAH, ZBTB20, ZBTB43, ZC3H12A, ZEB2, ZFAND2A, ZFAND5, ZFHX3, ZFP36, ZFP36L1, ZFP36L2, ZFYVE16, ZNF106, ZNF267, ZNF331, ZNF385A, ZNF706, ZSWIM6
Column: ADVS-11-2304084-s004.xlsx-Mcell-deg-Table-S1-supplmentary_Table_1_Myeloid_cell_subset_expression

Genes (1428): A2M, ABCA1, ABCA13, ABCA6, ABHD5, ABL2, ABRACL, ABTB1, ACADVL, ACP5, ACSL1, ACTA1, ACTB, ACTG1, ACTN1, ACTR2, ACTR3, ADA2, ADAM17, ADAM9, ADAMTS1, ADAP2, ADD3, ADGRG3, ADM, ADSS2, AFF4, AGTRAP, AHNAK, AHR, AHSP, AIF1, AKAP13, AKR1A1, ALAS2, ALCAM, ALDH2, ALG13, ALOX5AP, AMD1, ANKH, ANKRD12, ANKRD28, ANP32A, ANP32B, ANP32E, ANPEP, ANXA1, ANXA2, ANXA3, ANXA5, ANXA6, AOAH, AP1B1, AP1S2, AP2A2, AP2S1, APEX1, APLP2, APMAP, APOBEC3A, APOC1, APOD, APOE, APRT, AQP9, AREG, ARF6, ARFGAP3, ARG1, ARGLU1, ARHGAP18, ARHGAP5, ARHGAP6, ARL4A, ARL4C, ARL5B, ARL6IP1, ARL8B, ARLN, ARPC1B, ARPC2, ARPC3, ARPC5, ARRDC3, ASAH1, ASGR1, ASPH, ATF3, ATF4, ATG2A, ATOX1, ATP13A3, ATP1A1, ATP1B1, ATP1B3, ATP2A2, ATP2A3, ATP2B1, ATP5F1B, ATP5F1D, ATP5F1E, ATP5IF1, ATP5MC2, ATP5MC3, ATP5ME, ATP5MF, ATP5MG, ATP5PB, ATP6V1B2, ATP6V1F, ATP8B4, AZU1, B2M, B3GNT5, B4GALT1, BACH1, BAG3, BASP1, BCAP31, BCAT1, BCL2A1, BCLAF1, BHLHE40, BID, BIN2, BIRC3, BLOC1S1, BLVRB, BMP2K, BNIP3L, BOD1L1, BPI, BRD2, BRI3, BSG, BST2, BTF3, BTG1, BTG2, BZW1, C11orf96, C12orf57, C1QA, C1QB, C1QBP, C1QC, C1orf162, C1orf54, C3AR1, C5AR1, C9orf72, CA1, CA3, CACYBP, CALD1, CALHM6, CALM1, CALM2, CALM3, CALR, CAMP, CANX, CAP1, CAPG, CAPN2, CAPNS1, CARD16, CASP1, CASP4, CAST, CAT, CAV1, CAVIN1, CCDC88A, CCL2, CCL20, CCL3, CCL3L1, CCL4, CCL4L2, CCL8, CCND3, CCNH, CCNL1, CCPG1, CCR1, CCRL2, CD14, CD163, CD1C, CD209, CD24, CD300E, CD302, CD33, CD36, CD37, CD4, CD44, CD46, CD48, CD52, CD53, CD55, CD59, CD63, CD68, CD74, CD81, CD82, CD83, CD84, CD86, CD9, CD93, CD99, CDA, CDC42EP3, CDC42SE1, CDK6, CDKN1A, CDV3, CEACAM1, CEACAM6, CEACAM8, CEBPB, CEBPD, CELF2, CFD, CFLAR, CFP, CHCHD10, CHD1, CHI3L1, CHMP1B, CHMP2A, CHORDC1, CIITA, CIRBP, CITED2, CKAP4, CKLF, CKM, CKS2, CLDN5, CLEC10A, CLEC11A, CLEC12A, CLEC2B, CLEC4E, CLEC7A, CLIC1, CLK1, CLN8, CLTA, CLTC, CMTM2, CNPY3, CNRIP1, COLEC12, COMMD6, COMT, COPS9, CORO1A, COTL1, COX4I1, COX5A, COX6C, COX7A2L, COX7C, COX8A, COXFA4, COXFA4L3, CPD, CPEB4, CPM, CPNE3, CPPED1, CPVL, CR1, CREB5, CREG1, CREM, CRIP1, CRISP3, CRTAP, CRYAB, CRYL1, CSDE1, CSF1R, CSF2RA, CSF2RB, CSF3, CSF3R, CSNK1A1, CSRNP1, CST3, CST7, CSTA, CSTB, CTNNB1, CTSA, CTSB, CTSC, CTSD, CTSG, CTSH, CTSL, CTSS, CTSZ, CXCL1, CXCL12, CXCL16, CXCL2, CXCL3, CXCL8, CXCR2, CXCR4, CYB5D1, CYBA, CYBB, CYCS, CYFIP1, CYP1B1, CYP4F3, CYRIA, CYRIB, CYSTM1, CYTIP, DAB2, DBI, DCN, DDAH2, DDIT4, DDOST, DDT, DDX18, DDX21, DDX24, DDX3X, DDX5, DEFA3, DEFA4, DEK, DES, DHRS7, DIPK2A, DMXL2, DNAAF9, DNAJA1, DNAJA4, DNAJB1, DNAJB6, DNTTIP2, DOCK8, DOK2, DPP7, DPYD, DPYSL2, DRAP1, DSE, DSTN, DUSP1, DUSP2, DUSP5, DUSP6, DUT, DYNC1H1, DYNLL1, DYNLT1, EAF1, EDEM3, EEF1A1, EEF1B2, EEF1D, EEF2, EFHD2, EGFL7, EGR1, EGR2, EGR3, EHD1, EIF1, EIF1AX, EIF1B, EIF3A, EIF3E, EIF3F, EIF3G, EIF3H, EIF3K, EIF3L, EIF3M, EIF4A1, EIF4A2, EIF4A3, EIF4B, EIF4E, EIF4G2, EIF5, EIF5A, ELANE, ELF1, ELL2, ELOB, EMB, EMILIN2, EMP1, EMP3, ENO1, EPB41L3, EPS15, EPS8, EREG, ERN1, ERP29, ETF1, ETS2, ETV3, EVI2A, EVI2B, EZR, F13A1, FABP4, FABP5, FAM107B, FAM133B, FAM13A, FAM177A1, FAU, FBL, FBXO9, FCER1A, FCER1G, FCGR1A, FCGR2A, FCGR2B, FCGR3A, FCGR3B, FCGRT, FCHO2, FCN1, FGD2, FGD4, FGFR1, FGL2, FGR, FILIP1L, FKBP1A, FKBP5, FLNA, FNDC3B, FNIP2, FOLR2, FOS, FOSB, FOSL2, FOXO3, FOXP1, FPR1, FPR2, FPR3, FRAT2, FRMD4B, FTH1, FTL, FUS, FUT4, FXYD5, FXYD6, G0S2, GAA, GABARAP, GABARAPL1, GADD45B, GAPDH, GAS6, GAS7, GATM, GBP1, GBP2, GCA, GCH1, GDI2, GFRA2, GIMAP1, GIMAP4, GIMAP7, GK, GLA, GLIPR1, GLS, GLUD1, GLUL, GMFG, GNA13, GNA15, GNAI3, GNAS, GNG11, GNG2, GOLGA4, GOLGB1, GOLIM4, GPAT3, GPCPD1, GPI, GPNMB, GPR132, GPR183, GPR34, GPR65, GPSM3, GPX4, GRB2, GRN, GSN, GSTK1, GSTO1, GSTP1, GUK1, GYG1, GYPA, GYPC, H1-10, H2AC6, H2AJ, H2AZ1, H2AZ2, H3-3A, H3-3B, H4C3, HADHA, HAVCR2, HBA1, HBA2, HBB, HBD, HBEGF, HBM, HCK, HCLS1, HCST, HDGF, HERPUD1, HEXB, HEXIM1, HIF1A, HIGD2A, HINT1, HLA-A, HLA-B, HLA-C, HLA-DMA, HLA-DMB, HLA-DOA, HLA-DPA1, HLA-DPB1, HLA-DQA1, HLA-DQA2, HLA-DQB1, HLA-DRA, HLA-DRB1, HLA-E, HLA-F, HMBS, HMGA1, HMGB1, HMGB2, HMGN1, HMGN2, HMOX1, HNMT, HNRNPA1, HNRNPA2B1, HNRNPDL, HNRNPH1, HNRNPH3, HNRNPM, HNRNPU, HP, HP1BP3, HPGDS, HRH1, HSP90AA1, HSP90AB1, HSP90B1, HSPA1A, HSPA1B, HSPA5, HSPA6, HSPA8, HSPB1, HSPD1, HSPE1, HSPH1, ICAM1, ICAM3, ID1, ID2, ID3, IDS, IER2, IER3, IER5, IFI27, IFI27L2, IFI30, IFI6, IFITM2, IFITM3, IFNGR2, IFRD1, IGF1, IGF2R, IGFBP7, IGSF6, IKZF1, IL10RA, IL13RA1, IL17RA, IL1A, IL1B, IL1R2, IL1RN, IL6, IL6R, IL6ST, INSIG1, INTS6, IQGAP1, IQGAP2, IRF1, IRF2BP2, IRF7, IRF8, IRS2, ISG20, ITGA5, ITGAM, ITGAX, ITGB1, ITGB2, ITM2B, ITPR2, ITSN1, IVNS1ABP, JAK1, JAML, JARID2, JCHAIN, JMJD1C, JOSD1, JPT1, JUN, JUNB, JUND, KCTD12, KDM6B, KIF1B, KLF1, KLF10, KLF2, KLF4, KLF6, KLF9, KMT2E, KPNA4, KYNU, LAMP1, LAMTOR1, LAMTOR2, LAMTOR4, LAP3, LAPTM4A, LAPTM5, LBR, LCN2, LCP1, LCP2, LDHA, LDHB, LDLR, LDLRAD4, LENG8, LGALS1, LGALS2, LGALS3, LGALS9, LGMN, LHFPL2, LILRA5, LILRB1, LILRB2, LILRB3, LILRB5, LIMD2, LIMS1, LIPA, LITAF, LMNA, LMO2, LPAR6, LPCAT1, LPP, LPXN, LRP1, LRP10, LRRC25, LRRC75A, LRRFIP1, LRRK2, LSM5, LSM7, LSP1, LST1, LTA4H, LTB, LTC4S, LTF, LY6E, LY86, LYN, LYVE1, LYZ, M6PR, MACROH2A1, MAF, MAFB, MAFF, MAFG, MALT1, MAMDC2, MAN1A1, MAP1LC3B, MAP2K1, MAP2K3, MAP3K2, MAP3K8, MAP4K4, MAPK6, MARCKS, MARCKSL1, MAT2A, MB, MBOAT7, MCEMP1, MCL1, MCOLN1, ME1, ME2, MEF2C, MEGF9, MERTK, METRNL, METTL9, MFSD1, MGAM, MGAT1, MGLL, MGP, MGST1, MGST3, MICOS10, MIDN, MIF, MKI67, MME, MMP19, MMP25, MMP8, MMP9, MNDA, MOB1A, MPDU1, MPEG1, MPO, MPP1, MRC1, MRPL18, MRPL20, MRPL33, MRPL51, MRPL52, MS4A3, MS4A4A, MS4A6A, MS4A7, MSL1, MSR1, MSRB1, MT-ATP6, MT-CO1, MT-CO2, MT-CO3, MT-CYB, MT-ND1, MT-ND2, MT-ND3, MT-ND4, MT-ND4L, MT-ND5, MT1X, MT2A, MTDH, MTSS1, MX2, MXD1, MYADM, MYB, MYDGF, MYH9, MYL12A, MYL12B, MYL2, MYL6, MYLIP, MYO1F, MYO1G, MYO5A, MZT2B, NABP1, NACA, NAF1, NAGK, NAIP, NAMPT, NAP1L1, NASP, NCF1, NCF2, NCKAP1L, NDEL1, NDUFA13, NDUFB11, NDUFB2, NDUFB9, NDUFS6, NDUFV2, NENF, NEU1, NFAT5, NFE2L2, NFIC, NFIL3, NFKB1, NFKB2, NFKBIA, NFKBID, NFKBIZ, NHERF2, NIBAN1, NICOL1, NINJ1, NKG7, NLRP3, NOP10, NOP53, NPC2, NPL, NPM1, NR3C1, NR4A1, NR4A2, NR4A3, NRBF2, NRIP1, NRP1, NRP2, NSA2, NSUN5, NUCB2, NUCKS1, NUCLEOLIN, NUFIP2, NUP214, ODC1, OLFM4, OLR1, ORM1, OSM, OTUD1, OXSR1, P2RY14, P4HB, PA2G4, PABPC1, PABPC4, PADI4, PAG1, PAPSS2, PARVG, PCF11, PCLAF, PCNA, PDCD6IP, PDE4A, PDE4B, PDGFC, PDIA3, PDIA6, PDK4, PEA15, PEAK1, PECAM1, PELI1, PEPD, PER1, PFDN5, PFKFB3, PFN1, PGD, PGLS, PGLYRP1, PHACTR1, PHF20L1, PHLDA1, PHLDA2, PILRA, PIM3, PKM, PLA2G7, PLAC8, PLAUR, PLBD1, PLD3, PLEK, PLEKHO1, PLIN2, PLK3, PLSCR1, PLTP, PLXNB2, PLXNC1, PLXND1, PMAIP1, PMP22, PNN, PNP, PNPLA8, PNRC1, POLR1F, POLR2A, POMP, POU2F2, PPA1, PPIA, PPIB, PPIF, PPP1CB, PPP1R10, PPP1R14B, PPP1R15A, PPP1R15B, PPP2R5A, PPT1, PRDX1, PRDX2, PRELID1, PREX1, PRKAG2, PRKDC, PRNP, PROK2, PRSS57, PRTN3, PRXL2C, PSAP, PSMB7, PSMB8, PSMB9, PSME1, PSME2, PTBP1, PTEN, PTGER2, PTGS2, PTMA, PTMS, PTP4A1, PTP4A2, PTPN1, PTPRC, PTPRE, PURB, PYCARD, PYGL, QKI, QPCT, R3HDM4, RAB11FIP1, RAB13, RAB20, RAB27A, RAB31, RAB32, RAB7A, RAC2, RACK1, RAD23A, RALA, RAN, RANBP2, RAP1B, RAP2B, RAPH1, RASGEF1B, RASSF2, RASSF4, RBBP4, RBBP6, RBM3, RBM39, RBM47, RBM8A, RBMX, RBP7, RBPJ, REL, RESF1, RETN, RFLNB, RGCC, RGL1, RGL4, RGS1, RGS10, RGS18, RGS2, RHOB, RHOQ, RILPL2, RIPK2, RIPOR2, RNASE1, RNASE2, RNASE3, RNASE6, RNASEH2C, RNASET2, RNF13, RNF130, RNF144B, RNF149, RNF19B, RNF213, RNH1, ROMO1, RPL10, RPL10A, RPL11, RPL12, RPL13, RPL13A, RPL14, RPL15, RPL17, RPL18, RPL18A, RPL19, RPL21, RPL22, RPL22L1, RPL23, RPL23A, RPL24, RPL26, RPL27, RPL27A, RPL28, RPL29, RPL3, RPL30, RPL31, RPL32, RPL34, RPL35, RPL35A, RPL36, RPL36A, RPL36AL, RPL37, RPL37A, RPL38, RPL39, RPL4, RPL41, RPL5, RPL6, RPL7, RPL7A, RPL8, RPL9, RPLP0, RPLP1, RPLP2, RPN1, RPN2, RPS10, RPS11, RPS12, RPS13, RPS14, RPS15, RPS15A, RPS16, RPS17, RPS18, RPS19, RPS2, RPS20, RPS21, RPS23, RPS24, RPS25, RPS26, RPS27, RPS27A, RPS27L, RPS28, RPS29, RPS3, RPS3A, RPS4X, RPS4Y1, RPS5, RPS6, RPS7, RPS8, RPS9, RPSA, RSRC2, RSRP1, RTN3, RTN4, RUBCNL, RUNX1, RYBP, S100A10, S100A11, S100A12, S100A4, S100A6, S100A8, S100A9, S100P, SAMHD1, SAMSN1, SAP18, SAT1, SCARB2, SCML1, SCN9A, SCPEP1, SDC2, SDCBP, SEC11A, SEC14L1, SEC61B, SEC61G, SELENOH, SELENOK, SELENOP, SELL, SEMA4A, SERBP1, SERF2, SERINC3, SERP1, SERPINA1, SERPINB1, SERPINB10, SERPINB2, SERPINB8, SERPINB9, SERPING1, SERTAD1, SESN1, SET, SFPQ, SGK1, SGMS1, SH2B3, SH3BGRL, SH3BGRL3, SH3BP5, SHTN1, SIGLEC1, SKIL, SLA, SLC11A1, SLC25A3, SLC25A37, SLC25A44, SLC25A5, SLC25A6, SLC2A3, SLC2A6, SLC38A2, SLC3A2, SLC40A1, SLC43A2, SLC4A1, SLC4A7, SLC7A5, SLC7A7, SLC7A8, SLC8A1, SLC9A9, SLCO2B1, SLPI, SMAP2, SMC4, SMCHD1, SMCO4, SMDT1, SNN, SNRPD2, SNRPE, SNX2, SNX29, SNX3, SNX6, SNX9, SOCS3, SOD2, SON, SORL1, SP110, SPAG9, SPARCL1, SPATS2L, SPI1, SPINT2, SPN, SPP1, SPRED1, SPTBN1, SQSTM1, SRA1, SRGAP1, SRGAP2B, SRGAP2C, SRGN, SRRM2, SRSF2, SRSF3, SRSF5, SRSF6, SRSF7, SSR3, SSR4, STAB1, STAT3, STIP1, STK17B, STMN1, STOM, STX11, STX4, STXBP2, SUB1, SUCNR1, SVIP, SYAP1, SYNE1, SYNE2, TACC1, TAGLN2, TALDO1, TAMALIN, TBC1D9, TCAP, TCF4, TCIRG1, TCN1, TCP1, TENT5A, TET2, TFRC, TGFBI, TGIF1, THAP2, THBD, THBS1, THEMIS2, TIMP1, TIMP2, TIMP3, TIPARP, TKT, TLE3, TLE5, TLNRD1, TLR2, TM4SF1, TM7SF3, TMA7, TMBIM6, TMCC3, TMED9, TMEM123, TMEM154, TMEM167A, TMEM176A, TMEM176B, TMEM258, TMPO, TMSB10, TMSB4X, TMT1A, TNF, TNFAIP2, TNFAIP3, TNFAIP6, TNFAIP8, TNFRSF1A, TNFRSF1B, TNFSF10, TNFSF13B, TNNC1, TNNC2, TNNT1, TNS1, TOB2, TOP1, TOP2A, TPM1, TPM2, TPM4, TPP1, TPT1, TRA2B, TREM1, TREM2, TRIB1, TRPS1, TSC22D2, TSC22D3, TSPAN4, TSPO, TTN, TTYH3, TUBA1A, TUBA1B, TUBA1C, TUBA4A, TUBB, TUBB4B, TUBB6, TXN, TXNIP, TYMP, TYMS, TYROBP, UBA52, UBB, UBC, UBE2B, UBE2D1, UBE2D3, UBE2S, UBL5, UBXN1, UCP2, UGCG, UGP2, UNC93B1, UPP1, UQCR10, UQCRB, UQCRH, UQCRQ, USP10, USP12, USP15, USP36, UXT, VAMP5, VAMP8, VAPA, VASP, VCAN, VDAC1, VEGFA, VIM, VMP1, VNN2, VPS13C, VPS37B, VSIG4, VSIR, VWF, WARS1, WASF2, WDR45B, WIPF1, WLS, WSB1, WTAP, WWP1, XBP1, YBX1, YBX3, YME1L1, YPEL3, YPEL5, YWHAB, YWHAE, YWHAH, ZBTB20, ZBTB43, ZC3H12A, ZEB2, ZFAND2A, ZFAND5, ZFHX3, ZFP36, ZFP36L1, ZFP36L2, ZFYVE16, ZNF106, ZNF267, ZNF331, ZNF385A, ZNF706, ZSWIM6
Column: ADVS-11-2304084-s004.xlsx-Mcell-deg-Table-S1-Unnamed_7

Genes (178): ACKR3, ADCYAP1, ADRB2, AGT, ALOX5, ANGPT2, ANXA1, APP, AXL, C3, C5AR1, CADM3, CCL2, CCL21, CCL3, CCL3L1, CCL4L2, CCL5, CCL8, CCR1, CCR6, CD160, CD1D, CD2, CD226, CD27, CD28, CD40, CD40LG, CD44, CD46, CD47, CD55, CD6, CD70, CD74, CD99, CEACAM1, CEACAM6, CEACAM8, CLEC2B, CMKLR1, CMKLR2, COL11A1, COL12A1, COL14A1, COL15A1, COL16A1, COL17A1, COL18A1, COL1A1, COL1A2, COL27A1, COL3A1, COL4A1, COL4A2, COL4A3, COL5A1, COL5A2, COL5A3, COL6A1, COL6A2, COL6A3, COL8A1, COPA, CSF1, CSF1R, CSPG4, CTLA4, CX3CR1, CXCL1, CXCL12, CXCL2, CXCL3, CXCL8, CXCR3, CXCR6, DLK1, DLL1, DLL4, DPP4, EFNA1, EFNA5, EFNB2, EGFR, EPHA4, EPHB4, EREG, ESAM, F10, F11R, FAM3C, FAS, FBN1, FGF2, FGF7, FGFR1, FGFR4, FLT1, FLT4, FN1, FPR2, FPR3, FZD6, GRN, HLA-C, HLA-DPA1, HLA-DPB1, HLA-DRB1, HLA-F, ICAM1, ICAM2, ICAM3, IFNG, IGF1, IL1B, IL6, JAG1, JAM2, JAM3, KDR, KIT, KLRB1, LAIR1, LAMC1, LAMP1, LGALS9, LTBR, MDK, MERTK, MIF, NCR3, NOTCH1, NOTCH2, NOTCH3, NOTCH4, NRP1, NRP2, NTF3, PDGFA, PDGFB, PDGFRA, PDGFRB, PGRMC2, PLA2G2A, PLAUR, PLXNB2, PODXL, PROS1, PTPRC, SAA1, SELE, SELL, SEMA4A, SIRPA, SPN, SPP1, TEK, TFRC, TGFB1, THBS1, THY1, TIGIT, TNC, TNF, TNFRSF10B, TNFRSF13C, TNFRSF1A, TNFRSF1B, TNFSF10, TNFSF12, TNFSF14, TNFSF9, VCAM1, VEGFA, VEGFD, VSTM1, WNT5A
Column: ADVS-11-2304084-s005.xlsx-Old_interaction_CellphoneDB-gene_a

Genes (151): ACKR1, ADGRE5, ADGRG3, ADRB2, AGTR1, ALCAM, ALOX5AP, ANGPT1, ANTXR1, APP, AREG, AXL, BAG6, BMP5, C3AR1, CAMP, CCL14, CCL18, CCL20, CCL4L2, CCL8, CCR1, CCR7, CD209, CD34, CD40LG, CD44, CD47, CD58, CD70, CD86, CEACAM6, CEACAM8, CLEC2D, COLEC12, COPA, CSF1, CX3CL1, CXCL12, CXCL16, CXCR2, CXCR3, CXCR4, DAG1, DLK1, DLL4, DPP4, EFNB1, EGFR, EPB41L1, EPHA4, EPHB4, ESAM, FAM3C, FAS, FASLG, FGF7, FGFR1, FGFR4, FLT1, FLT4, FPR1, FPR2, FPR3, FZD1, GAS6, GLG1, GPRC5B, GRN, HAVCR2, HBEGF, HEBP1, HRH1, ICOS, IGF1R, IL6, ITGAL, JAG1, JAG2, JAM3, KDR, KITLG, KLRF1, LCK, LIF, LILRB1, LILRB2, LILRB4, LRP1, LTB, LTBR, MET, MIF, MRC1, MRC2, NCAM1, NECTIN2, NOTCH1, NOTCH2, NOTCH3, NOTCH4, NTRK2, NTRK3, OGN, OSM, PDGFC, PDGFD, PDGFRA, PDGFRB, PGF, PILRA, PLXND1, PTGER4, PTN, PTPRK, RARRES2, RIPK1, RPS19, SELE, SELL, SELPLG, SEMA3A, SEMA3C, SEMA4C, SEMA4D, SIGLEC1, SIRPA, SIRPG, SLC1A5, SORL1, SORT1, SPN, TEK, TGFB1, TGFBR3, TNFRSF10D, TNFRSF12A, TNFRSF14, TNFRSF1A, TNFRSF1B, TNFRSF25, TNFRSF9, TNFSF10, TNFSF13B, TNFSF9, VEGFA, VEGFB, VEGFC, VSIR, VSTM1, WNT5A
Column: ADVS-11-2304084-s005.xlsx-Old_interaction_CellphoneDB-gene_b

Genes (180): ACKR3, ADRB2, AGT, ALOX5, ANGPT2, ANXA1, APP, AXL, C3, C5AR1, CADM3, CCL2, CCL21, CCL3, CCL3L1, CCL4, CCL4L2, CCL5, CCL7, CCL8, CCR1, CCR10, CCR6, CD160, CD2, CD226, CD27, CD28, CD40, CD40LG, CD44, CD46, CD48, CD55, CD70, CD72, CD74, CD99, CEACAM1, CEACAM6, CEACAM8, CLEC2B, CMKLR2, COL12A1, COL14A1, COL15A1, COL18A1, COL1A1, COL1A2, COL27A1, COL3A1, COL4A1, COL4A2, COL4A4, COL5A1, COL5A2, COL5A3, COL6A1, COL6A2, COL6A3, COL8A1, COPA, CSF1, CSF1R, CSF3, CTLA4, CXCL1, CXCL12, CXCL2, CXCL3, CXCL5, CXCL8, CXCR2, CXCR3, CXCR6, DLK1, DLL1, DLL4, DPP4, EFNA1, EFNA5, EFNB2, EGFR, EPHA2, EPOR, EREG, ESAM, F10, FAM3C, FAS, FBN1, FFAR2, FGF7, FGFR1, FGFR4, FLT1, FLT4, FN1, FPR2, FPR3, FZD6, GRN, HGF, HLA-B, HLA-C, HLA-DPA1, HLA-DPB1, HLA-DRB1, HLA-E, HLA-F, ICAM1, ICAM2, ICAM3, ICAM4, ICOSLG, IFNG, IGF1, IL1B, IL6, JAG1, JAM2, JAM3, KDR, KIT, KLRB1, LAMC1, LAMP1, LGALS9, LTBR, MDK, MERTK, MET, MIF, NCR3, NOTCH1, NOTCH2, NOTCH3, NOTCH4, NRP1, NRP2, NTF3, PDCD1, PDGFA, PDGFB, PDGFRB, PECAM1, PGRMC2, PLA2G2A, PLAUR, PLXNB1, PODXL, PROS1, PTHLH, PTN, PTPRC, SELE, SELL, SEMA4A, SIRPA, SPN, TEK, TFRC, TGFB1, THY1, TIGIT, TNC, TNF, TNFRSF10A, TNFRSF10B, TNFRSF1A, TNFRSF1B, TNFSF10, TNFSF12, TNFSF14, TNFSF9, TYRO3, VCAM1, VEGFA, VEGFD, WNT5A
Column: ADVS-11-2304084-s003.xlsx-Young_interaction_CellphoneDB-gene_a

Genes (159): ACKR1, ADGRE5, ADRB2, AGTR1, ALOX5AP, ANGPT1, ANTXR1, APP, AREG, AXL, BAG6, C3AR1, CAMP, CCL14, CCL20, CCL4L2, CCL7, CCL8, CCR1, CCR10, CCR4, CCR7, CD209, CD244, CD34, CD38, CD40LG, CD44, CD47, CD58, CD70, CD86, CEACAM6, CEACAM8, CLEC2D, COLEC12, COPA, CSF1, CSF3, CSF3R, CXCL12, CXCL16, CXCL5, CXCR2, CXCR3, CXCR4, DAG1, DLK1, DLL4, DPP4, EFNA5, EGFR, EPB41L1, EPHA2, EPHA4, EPHB4, ESAM, FAM3C, FAS, FASLG, FGF7, FGFR4, FLT1, FLT4, FPR1, FPR2, FPR3, FZD1, GAS6, GLG1, GPRC5B, GRN, HAVCR2, HBEGF, HEBP1, HGF, HLA-E, HRH1, ICOS, IGF1R, IL10, IL24, IL34, IL6, ITGAL, JAG1, JAG2, JAM3, KDR, KIR3DL2, KITLG, KLRC2, KLRF1, LCK, LIF, LILRB2, LRP1, LTB, LTBR, MET, MIF, MRC1, MRC2, NCAM1, NECTIN2, NOTCH1, NOTCH2, NOTCH3, NOTCH4, NTRK2, NTRK3, OGN, OSM, PDCD1LG2, PDGFD, PDGFRA, PDGFRB, PGF, PILRA, PLXND1, PTH1R, PTPRK, PTPRS, RARRES2, RIPK1, RPS19, SELE, SELL, SELPLG, SEMA3C, SEMA4C, SEMA4D, SIGLEC1, SIRPA, SLC1A5, SLC7A1, SORL1, SORT1, SPN, TEK, TGFB1, TGFBR3, TNF, TNFRSF10D, TNFRSF12A, TNFRSF14, TNFRSF1A, TNFRSF1B, TNFRSF25, TNFRSF9, TNFSF10, TNFSF13B, TNFSF9, TYRO3, VEGFA, VEGFB, VEGFC, VSIR, WNT5A
Column: ADVS-11-2304084-s003.xlsx-Young_interaction_CellphoneDB-gene_b

Paper: PMC10837389
